Paper: PMC13620115
Gene lists read by software from the paper's tables and supplementary files (Rummagene). Names were converted to human gene symbols, whatever the organism studied; row order is not kept.

Column: v1.xml-Table_2-Molecular_testing
Genes (14): ATM BAP1 BCOR CDKN2A CREBBP CYLD KIT KRAS MET PIK3CA RET SMARCA4 TET2 TP53
